Paper: PMC9391369
Source: Rummagene, which extracts columns of genes from supplementary tables. Genes are given as human symbols even where the study used another organism, and not in the table's order.

Column: 41598_2022_Article_18573.nxml--Unnamed_0
Caption: LK remained significant predictors while F2, CPB2 and HGFAC were no longer predictive (Table **3**)  Comparison of significantly predictive proteins between survival prediction schemesF2SERPINF2F9CPB2HGFACLK
Genes (5): SERPINF2, CPB2, HGFAC, F9, F2
